Gene lists read by software from the paper's tables and supplementary files (Rummagene). Names were converted to human gene symbols, whatever the organism studied; row order is not kept.

Genes (72): M6PR, APOB, FN1, HK1, ANPEP, EML5, CAVIN1, RACGAP1, SSR1, PXDN, ISG15, AGPS, LDHB, PI4KA, NUMA1, COL1A2, DLG1, ADAMTS1, GJA1, TAOK3, KIF23, LTBP1, LOXL2, HSPG2, OLFM1, MMP3, PLEKHG5, RAB27A, ITGA1, COL3A1, TPM1, CPVL, PHB2, IGFBP6, CST3, PGM1, LONP1, PDXK, ITGB3, MME, RIPOR1, SPTBN1, NAMPT, NID1, FBN1, AGRN, POSTN, KIF4A, HSD17B4, CD248, TMEM33, UGGT1, COL1A1, NID2, ITPR3, C3, MAP4K4, PCOLCE, GRN, OGDH, PRC1, TUBA4A, FUS, EMILIN1, LIN7C, CCN1, HSPD1, ZDHHC5, CIT, CAPRIN1, PLOD1, CCDC80
Column: Table_1.XLSX-A_Significant_EV_hits-name
Caption: whether a protein normalized intensity value was imputed or not can be found in **Supplementary Table 1**  Lists of differentially expressed proteins, which were identified under the following condition (p-adjusted ≤ 0.05; 1 ≤ log2 fold change ≤ −1). Lists of Gene Ontology (GO) and Reactome enrichment analyses of differentially expressed proteins were carried out using clusterProfiler and ReactomePA R packages, respectively (false discovery rate of 5%)  Click here for additional data file

Paper: PMC9880074
